Paper: PMC11419817
Gene lists read by software from the paper's tables and supplementary files (Rummagene). Names were converted to human gene symbols, whatever the organism studied; row order is not kept.

Column: mmc1.docx-3-Target_gene
Genes (10): GPNMB, KIT, MLANA, PAX3, PMEL, RAB38, SLC24A5, TRPM1, TYR, TYRP1

Column: mmc1.docx-5-Marker_Gene
Genes (10): ACTA1, ADIPOQ, APOA1, CD44, COL1A1, CSF1R, IFI6, LCP1, MYH15, PDGFRA
